Paper: PMC3192725
Source: Rummagene, which extracts columns of genes from supplementary tables. Genes are given as human symbols even where the study used another organism, and not in the table's order.

Column: 1477-5956-9-60.nxml--gene_name
Caption: A549 and H1793 cells (Additional file 3, Table S1). Recently, an LC-MS/MS approach identified **2**  Identification of ERβ-interacting proteins in H1793 and A549 cells by LC-MS/MSTUBB2AMYH9ACTBTUBA3CVIMESR2HSPA8HIST1H2HSPD1ANX2P2RPS3PRMT5CALMHIST1H4ARANTPM3NCLNPM1MYO6PLECRPC3RPL8HNRNPA2HIST1H2ATPM1MYL12AEEF1A1RPC23
Genes (23): ACTB, EEF1A1, ESR2, H4C1, HNRNPA2B1, HSPA8, HSPD1, MYH9, MYL12A, MYO6, NPM1, NUCLEOLIN, PLEC, POLR3C, PRMT5, RAN, RPL8, RPS3, TPM1, TPM3, TUBA3C, TUBB2A, VIM
